Paper: PMC5586535
Source: Rummagene, which extracts columns of genes from supplementary tables. Genes are given as human symbols even where the study used another organism, and not in the table's order.

Column: v1.xml-Table_1-Unnamed_0
Genes (8): CYP2E1 NR1H2 PEX11A ST6GALNAC2 ACOXL ST3GAL2 TRAK2 PRKCE
